Paper: PMC4309561
Source: Rummagene, which extracts columns of genes from supplementary tables. Genes are given as human symbols even where the study used another organism, and not in the table's order.

Column: pgen.1004976.s006.docx-0-Unnamed_3
Caption: included in the analysis (see Methods). Those 10 seed genes were reported in the **S2 Table**  Seed genes analyzed with Ingenuity Pathway Analysis software (IPA) in addition to CRIPTO (TDGF1) gene.(DOCX)  Click here for additional data file
Genes (7): NTRK2, SLC8A3, RCVRN, TNS1, MYO5A, GAS7, GLP2R
